Paper: PMC12470233
Gene lists read by software from the paper's tables and supplementary files (Rummagene). Names were converted to human gene symbols, whatever the organism studied; row order is not kept.

Column: ijms-26-09108.nxml-Table_1-Name
Genes (12): RPS26, TMOD3, EIF6, MYH9, ATP5PD, MYH10, VAMP3, TMED10, DCN, GSN, MYO5A, AP3M1
